Paper: PMC4424580
Gene lists read by software from the paper's tables and supplementary files (Rummagene). Names were converted to human gene symbols, whatever the organism studied; row order is not kept.

Column: 12885_2015_1353_MOESM1_ESM.doc-0-Additional_file_1_Table_S1_Primers_for_real-time_RT-PCR_analysis
Genes (5): MMP9 GAPDH MMP3 MMP7 MMP2
